Paper: PMC5399378
Source: Rummagene, which extracts columns of genes from supplementary tables. Genes are given as human symbols even where the study used another organism, and not in the table's order.

Column: 12864_2017_3707_MOESM5_ESM.xls-Sheet1-Unnamed_3
Caption: gene model in Aniseed [19] (http://www.aniseed.cnrs.fr/). Then, targets were tentatively predicted. A total of 34**5**  miRNAs associated with various development processes and their target GO annotation. (XLS 216 kb)
Genes (254): BMP4, LAMA5, CPT1A, FBXW7, EPB41L3, PALS1, CAMK1, NIPBL, SUFU, PSMA3, ATP8A2, ROS1, ERBB4, PTPRA, FAIM2, CHRNA3, NCKAP1, WNT16, LHCGR, SRR, CDK5RAP3, LRP6, CAMK2A, PARD3, TSSK2, CASP9, TRAPPC2, NCKAP1L, PARD6B, MYO10, WHRN, RAPGEF2, ST14, ADGRV1, MYH14, CDK5R1, CDK5RAP1, FZD10, HDAC4, LAMB1, TENM3, KALRN, SOS2, NDEL1, MBNL1, BNC1, SNX19, STK11, COL11A2, CAPN3, SDC3, PHOX2B, TTBK1, MYLK, AGTPBP1, PSMB5, PSMB7, ARPC1A, RUNX3, NME5, JAG2, GP5, AXL, EIF2B3, LRRC4C, NOTCH2, SETSIP, SCN2A, WNT5A, PSMD14, KIDINS220, AP2B1, CNTNAP1, ADAM9, YWHAE, TMPRSS6, SULF1, DPYSL5, SBF2, TJP1, MYOC, ADGRB3, ROBO2, TRPC5, POLQ, NRXN2, ROBO1, MMP14, ZIC3, DLX6, SIRT1, XBP1, HNRNPAB, SFRP1, C1GALT1, DEAF1, WNT7B, CCDC39, NDUFV2, GATA6, WNT7A, ATCAY, TNR, BMPER, NHEJ1, UBE3A, FKTN, SNAI2, ECE1, TBX18, ANK3, CREB1, KMT2A, JAG1, DSP, FZD9, MME, EHD1, FLOT2, PKDCC, CDK5, TLL1, RPS27A, HYAL1, MEGF11, FZD3, DYM, SERPINE2, NPTX1, AGAP2, APBA2, LEFTY1, CNTNAP2, RANBP9, LRP5, ISL1, TSSK1B, CBY1, COL12A1, LRCH4, CAP2, NEBL, TRIM3, ANGPT1, CACNB2, PPP1R9B, NR4A1, SYK, INTU, DYRK1B, SEMA5A, SCUBE1, THBS1, ACADVL, ALS2, CHAC1, WNT5B, NLGN4Y, VPS33A, TRIO, TDRD1, ANK2, ATP6AP2, RAB18, SMTN, EXT1, KANK1, IRS2, WDR83, ATL1, TTN, PRKN, GDI1, SPEG, FAT4, NRXN3, NOM1, SLC26A6, COL2A1, THOC5, TCF25, SLC8A1, MTHFD1, KDM6B, EYS, MEGF8, SOX4, IFT140, ACHE, PPIB, SCO2, USH2A, LRP4, LAMA3, HIPK2, DNAAF11, ARSB, NOTCH1, MARK3, ALDH3A2, TGM3, JRKL, CHRD, PRCP, NLGN2, CCN2, MTR, MAB21L2, PQBP1, FOXL2, MYPN, SMPD1, NLGN4X, TNFRSF11B, LRP1, EIF2B4, WNT3A, CASP3, SLC8A3, DLL1, BDH2, DNPH1, SOX21, CAMK1D, MFNG, MPPED2, TBC1D24, USP33, VCAN, NTN1, KIF16B, BTBD3, TYRO3, EIF2AK4, PSMD3, ANKS1A, B3GNT5, ARIH2, CLASP1, TPM1, MARK1, CASQ1, ACTN1, RARB, MYL2, SVIL, ADGRB1, HIPK1, KIF4B, BBS7, ROCK2, RAC1, HES1, DHCR24
